Paper: PMC2761260
Gene lists read by software from the paper's tables and supplementary files (Rummagene). Names were converted to human gene symbols, whatever the organism studied; row order is not kept.

Column: gkp566_nar-01024-h-2009-File010.xls-Supplementary_file_4-TableS2_ACOX_sequences_used_as_BLAST_seeds
Caption: [Supplementary Data]
Genes (4): ACOXL, ACOX2, ACOX3, ACOX1
